Paper: PMC9837836 (part 3 of 3)
Source: Rummagene, which extracts columns of genes from supplementary tables. Genes are given as human symbols even where the study used another organism, and not in the table's order.

Column: NIHMS1854082-supplement-2.xlsx-CpG_Island-ensembl_id; NIHMS1854082-supplement-2.xlsx-CpG_Island-symbol
Caption: (e.g., BCAM, CLU, and VSNL1) with transcriptional factor binding sites, respectively (Figure 2A and **Table S1**)
Genes (17): SDR42E2, MYO16, SELENOO, MARK4, NKPD1, ABI3, ABCA7, DST, SZT2, HYI, STK11, APH1B, ARVCF, PVR, APOE, BSG, RHBDF1

Column: NIHMS1854082-supplement-2.xlsx-CTCF-ensembl_id; NIHMS1854082-supplement-2.xlsx-CTCF-symbol
Caption: (e.g., BCAM, CLU, and VSNL1) with transcriptional factor binding sites, respectively (Figure 2A and **Table S1**)
Genes (14): PCSK6, TAFA5, SYK, CR1, MARK4, CEACAM20, BIN1, NECTIN2, TRH, CHRNA2, NCR2, JPH3, MS4A4A, CFAP20DC

Column: NIHMS1854082-supplement-2.xlsx-Enhancer-ensembl_id; NIHMS1854082-supplement-2.xlsx-Enhancer-symbol
Caption: (e.g., BCAM, CLU, and VSNL1) with transcriptional factor binding sites, respectively (Figure 2A and **Table S1**)
Genes (9): AHNAK, PPP1R37, HSPG2, CCDC134, FRMD4A, FARP1, BIN1, MARK4, CEACAM19

Column: NIHMS1854082-supplement-2.xlsx-eQTL-ensembl_id; NIHMS1854082-supplement-2.xlsx-eQTL-symbol
Caption: (e.g., BCAM, CLU, and VSNL1) with transcriptional factor binding sites, respectively (Figure 2A and **Table S1**)
Genes (14): PVR, WDR41, AP4M1, CD2AP, CEACAM19, APH1B, MARK4, APOC2, SP6, GEMIN7, STEAP1B, IL6, CR1, CEP63

Column: NIHMS1854082-supplement-2.xlsx-Histone-ensembl_id
Caption: (e.g., BCAM, CLU, and VSNL1) with transcriptional factor binding sites, respectively (Figure 2A and **Table S1**)
Genes (135): STEAP1B, GABRA2, UBE2L3, HDAC9, MECOM, GLIS3, CCDC85C, MADD, BDH1, FBXL7, MTHFD1L, NKPD1, WAC, BIN1, CYCS, SPRED2, ABCA7, CD2AP, BCL3, SLC24A4, ZNF468, BZW2, DLX5, PTK2B, FNIP1, BCKDK, VSNL1, CELF1, CNTNAP2, ABCA1, ALPK2, AHCYL1, DCAF7, NECTIN2, RELN, MYO16, MAP2K5, FRMD4A, ELL, ATXN7L1, ARVCF, SZT2, FARP1, CHRNA2, MARK4, FANCD2, G3BP1, BICRA, MEGF10, PAX5, HECW1, MAPK7, PAX2, AHNAK, BCAM, FERMT2, EXOC3L2, SEC24B, CKAP5, ARID1B, AP4M1, LIN28B, HMGA2, ZNF320, DST, APOE, NIT2, TOP1, PUS1, NCKAP5, STK11, DSG2, SACK1E, CLPTM1, TAFA5, CCDC134, IGSF23, LIPG, ZCWPW1, CLU, CDC5L, SCARB1, PICALM, IL6, FANCD2OS, SYNGAP1, HSPG2, OTOF, MPZL1, NCS1, FAM163A, GPR180, GOLIM4, MICAL2, SH3RF1, BMP1, AKR7A3, LIMS2, CASS4, PVR, GEMIN7, TOMM40, SPSB1, ANTXR1, ZNF232, INSIG1, AP2A2, SFT2D2, PLPP4, PARVB, HYI, SLC4A1AP, PPP1R37, EFR3A, TGFB2, ZNF292, STK24, CLASRP, MAP4K4, IRF2, LAMP1, CCRL2, PCNX1, DVL2, TMEM94, SNX9, CEACAM20, CEACAM19, CFAP20DC, PTPRG, CDC42EP3, STRADA, JPH3, ATP5PF, SP6

Column: NIHMS1854082-supplement-2.xlsx-Histone-symbol
Caption: (e.g., BCAM, CLU, and VSNL1) with transcriptional factor binding sites, respectively (Figure 2A and **Table S1**)
Genes (137): NCKAP5, MTHFD1L, ATP5PF, PLPP4, PPP1R37, SNX9, SZT2, CCDC134, G3BP1, PARVB, WAC, TOP1, BCKDK, DST, PVR, IRF2, EXOC3L2, SP6, ZNF292, NECTIN2, IGSF23, ABCA7, ARID1B, RELN, SYNGAP1, GPR180, CDC5L, SLC4A1AP, NCS1, FERMT2, FAM163A, BIN1, NIT2, MICAL2, PICALM, LAMP1, OTOF, CLPTM1, SEC24B, GOLIM4, MAP2K5, BCL3, SPSB1, DSG2, GLIS3, HYI, PAX5, CHRNA2, CKAP5, EFR3A, MEGF10, LIPG, AHNAK, CLU, UBE2L3, MARK4, STK24, CNTNAP2, ZNF468, MADD, AP2A2, JPH3, STRADA, GEMIN7, HSPG2, SH3RF1, DLX5, CASS4, APOE, FBXL7, MYO16, SLC24A4, AP4M1, VSNL1, CYCS, BICRA, PUS1, SACK1E, FNIP1, BCAM, SPRED2, AKR7A3, CEACAM20, STEAP1B, EPOP, FRMD4A, MAP4K4, ATXN7L1, CCRL2, TAFA5, CCDC85C, SFT2D2, ELL, FANCD2, DVL2, NKPD1, CLASRP, CDC42EP3, ALPK2, BZW2, ZNF320, ARVCF, PCNX1, HECW1, HDAC9, AHCYL1, STK11, INSIG1, GABRA2, HMGA2, ANTXR1, FARP1, PTK2B, MAPK7, ZNF232, TOMM40, BDH1, SCARB1, LIMS2, ZCWPW1, DCAF7, CELF1, CEACAM19, LIN28B, PAX2, ABCA1, IL6, CD2AP, TMEM94, CFAP20DC, ACE, MECOM, MPZL1, TGFB2, BMP1, PTPRG, FANCD2OS

Column: NIHMS1854082-supplement-2.xlsx-Open_Chromatin-ensembl_id
Caption: (e.g., BCAM, CLU, and VSNL1) with transcriptional factor binding sites, respectively (Figure 2A and **Table S1**)
Genes (31): TAFA5, INPP5D, EPHA1, BZW2, BCL3, UTS2B, SLC24A4, ADAMTS4, CCDC134, CR1, HYI, FST, BIN1, HDAC9, SDR42E2, PPP1R37, ZAP70, TIAM2, CDC42EP3, BAALC, CLU, STEAP1B, NECTIN2, ZCWPW1, ANTXR1, PTPRG, FRMD4A, SPRED2, SZT2, IL6, MARK4

Column: NIHMS1854082-supplement-2.xlsx-Open_Chromatin-symbol
Caption: (e.g., BCAM, CLU, and VSNL1) with transcriptional factor binding sites, respectively (Figure 2A and **Table S1**)
Genes (32): CCDC134, PPP1R37, SLC24A4, HYI, STEAP1B, IL6, MARK4, SDR42E2, PTPRG, ZCWPW1, BIN1, SZT2, FRMD4A, ADAMTS4, BCL3, BAALC, BZW2, ZAP70, CR1, SPRED2, CLU, TAFA5, RBMX, NECTIN2, ANTXR1, FST, CDC42EP3, HDAC9, EPHA1, UTS2B, TIAM2, INPP5D

Column: NIHMS1854082-supplement-2.xlsx-Promoter-ensembl_id; NIHMS1854082-supplement-2.xlsx-Promoter-symbol
Caption: (e.g., BCAM, CLU, and VSNL1) with transcriptional factor binding sites, respectively (Figure 2A and **Table S1**)
Genes (14): SZT2, HYI, APOE, NECTIN2, ZNF292, DST, ARVCF, SYNGAP1, STEAP1B, IL6, STK11, PVR, BCL3, PICALM

Column: NIHMS1854082-supplement-2.xlsx-Promoter_Flanking_Region-ensembl_id
Caption: (e.g., BCAM, CLU, and VSNL1) with transcriptional factor binding sites, respectively (Figure 2A and **Table S1**)
Genes (45): RELB, LIN28B, TOMM40, BCL3, PICALM, BIN1, PPP1R37, TSPAN16, NFIC, NECTIN2, BCAM, APOC4, SCARB1, APOC2, SDR42E2, CLU, ADAMTS4, CDC5L, SACK1E, BDH1, ANKRD22, CLPTM1, SCIMP, TOP1, APOC1, NKPD1, MS4A6A, BZW2, ANGPT4, RAB20, ARID1B, CD33, APOE, ANTXR1, MYO16, PCSK6, LIMS2, SIK1, RAB3D, CASS4, PTK2B, SPRED2, SLC24A4, MARK4, IRF2

Column: NIHMS1854082-supplement-2.xlsx-Promoter_Flanking_Region-symbol
Caption: (e.g., BCAM, CLU, and VSNL1) with transcriptional factor binding sites, respectively (Figure 2A and **Table S1**)
Genes (46): PPP1R37, ANGPT4, NFIC, NKPD1, TSPAN16, CLPTM1, IRF2, TOP1, APOE, CDC5L, SIK1, CASS4, RAB20, MS4A6A, ANTXR1, APOC1, BDH1, RAB3D, ARID1B, BZW2, CLU, PCSK6, ADAMTS4, NECTIN2, TOMM40, ANKRD22, MARK4, BIN1, PICALM, SCIMP, SLC24A4, SDR42E2, BCL3, APOC4, PTK2B, ACE, SPRED2, SACK1E, MYO16, SCARB1, APOC2, BCAM, LIMS2, LIN28B, RELB, CD33

Column: NIHMS1854082-supplement-2.xlsx-TF-ensembl_id; NIHMS1854082-supplement-2.xlsx-TF-symbol
Caption: (e.g., BCAM, CLU, and VSNL1) with transcriptional factor binding sites, respectively (Figure 2A and **Table S1**)
Genes (16): SQSTM1, TRIM56, NDUFAF6, ABCA7, CLU, JPH3, ECHDC3, CLASRP, MARK4, TMEM94, HERC2, NECTIN2, TAFA5, BCAM, INSIG1, VSNL1

Column: NIHMS1854082-supplement-3.xlsx-AD_seed_AlzGene-symbol
Caption: tend to have more network clusters in the human PPI interactome (Figure 2B and **Table S2**)
Genes (31): CD33, EPHA1, APP, ZCWPW1, CELF1, CD2AP, PTK2B, PSEN1, APOE, PLD3, MS4A6A, PICALM, SORL1, FERMT2, HLA-DRB1, SLC24A4, NOTCH3, MS4A4E, ABCA7, CASS4, PSEN2, TP53INP1, BIN1, MEF2C, TREM2, HLA-DRB5, CLU, INPP5D, MAPT, CR1, NME8

Column: NIHMS1854082-supplement-3.xlsx-AD_seed_DistiLD-symbol
Caption: tend to have more network clusters in the human PPI interactome (Figure 2B and **Table S2**)
Genes (18): EPHA1, GAB2, MS4A4A, ZNF292, SORL1, FRMD4A, BCHE, BCL3, PICALM, CD33, CR1, MTHFD1L, ABCA7, CLU, SRRM4, CEACAM16, APOC1, CD2AP

Column: NIHMS1854082-supplement-3.xlsx-AD_seed_DISEASE-KNOWLEDGE-symbol
Caption: tend to have more network clusters in the human PPI interactome (Figure 2B and **Table S2**)
Genes (26): CLU, UNC5C, PPP5C, DBN1, SORL1, RALGPS2, PSEN1, PSEN2, GSK3B, APOE, CST3, ADAM10, ABCA7, GSK3A, A2M, SNCA, HSPG2, CTSB, APCS, MT-ND1, APP, CTSD, MAPT, SERPINA3, MT-ND2, IL6

Column: NIHMS1854082-supplement-3.xlsx-AD_seed_TIGA_80-symbol
Caption: tend to have more network clusters in the human PPI interactome (Figure 2B and **Table S2**)
Genes (50): EPHX2, BCL3, APOE, CYP27C1, CEACAM16, IGSF23, BIN1, CKM, SBNO2, CR1L, POLR2E, ZNF296, TOMM40, APOC4, MS4A2, GPX4, CEACAM20, GRIN3B, BLOC1S3, CLU, PVR, MS4A6A, RELB, CR2, CLASRP, CR1, BCAM, NECTIN2, MS4A4E, SCARA3, PICALM, CBLC, MS4A4A, PPP1R37, EXOC3L2, GEMIN7, WDR18, APOC1, TMEM259, MARK4, ARID3A, ARHGAP45, TRAPPC6A, NKPD1, EED, CNN2, ABCA7, CEACAM19, APOC2, CLPTM1
